Gene lists read by software from the paper's tables and supplementary files (Rummagene). Names were converted to human gene symbols, whatever the organism studied; row order is not kept.

Genes (18): ATXN1, CD44, CEMIP, CEMIP2, CREBBP, CSPP1, FNDC3B, FRMD4A, KITLG, LIFR, LRP5, MAN2A1, MAPKAPK3, PAPPA, RIC8B, SLIT2, TNC, TRIO
Column: 41598_2026_69336_MOESM1_ESM.pdf-1-IL-4; 41598_2026_69336_MOESM1_ESM.pdf-1-IL-13

Paper: PMC13811842
